Gene lists read by software from the paper's tables and supplementary files (Rummagene). Names were converted to human gene symbols, whatever the organism studied; row order is not kept.

Genes (108): ETV5, LAMA5, SEPTIN9, GPAM, NINL, TRAP1, SHROOM3, ADAMTS7, BPTF, APOH, EML2, ERLIN1, PDS5B, CDK6, ZFAND4, PTCH1, DNM3, PNPLA3, HSD17B12, PPARG, NLRP3, DCAF5, DCAF12, TBL2, TRIM22, RSPO3, CHEK2, CNTN2, ZNF16, TM6SF2, TGDS, CARS2, USP12, CASP10, SLC12A8, SERPINA1, MLIP, MTTP, ZNF827, SH2B3, BEND7, A1CF, ITGA1, LIPC, PXMP4, AGBL2, PKN2, CFH, CCDC77, CD276, ACOX2, LCORL, AHNAK, SUGP1, THBS1, MLH1, CFAP20, CDC42BPA, CEP68, GRAMD2A, COL4A2, BCL2, TMEM171, TMPRSS11E, NUP210, MAP1S, HGFAC, TECTB, LIPA, ABCB11, MACROD2, PANX1, JAZF1, CYFIP2, ANPEP, ABCG8, E2F3, EZR, LEPR, NINJ1, CENPW, WBP2, RREB1, DIAPH1, SLC2A4, FCGR2C, PTTG1IP, PSRC1, FRK, NPC1, NYNRIN, KLF13, OIT3, COBLL1, MTARC1, FBXL17, HHIP, PDE3A, L2HGDH, ABO, TRIM5, TOR1B, PLEKHA3, KLF10, PEPD, APOE, FTO, DMTN
Column: Table_1.xlsx-Table_S2-Unnamed_1
Caption: IVs. Detailed information on the IVs used in the MR analyses is displayed in **Table S2**  Click here for additional data file

Genes (104): PANX1, ABCB11, CD276, LAMA5, TOR1B, ADAMTS7, KLF10, MAP1S, SHROOM3, MLIP, GRAMD2A, TMEM171, RSPO3, CNTN2, COBLL1, PTCH1, TM6SF2, ZNF827, THBS1, JAZF1, FRK, TRIM22, LIPA, E2F3, TRIM5, DNM3, SERPINA1, CDC42BPA, SLC2A4, HGFAC, NLRP3, WBP2, OIT3, MTARC1, KLF13, HHIP, TGDS, EZR, SEPTIN9, COL4A2, ZFAND4, NYNRIN, NINJ1, LEPR, PLEKHA3, BCL2, HSD17B12, TECTB, ACOX2, CASP10, DCAF5, PKN2, ZNF16, FCGR2C, ETV5, SUGP1, CYFIP2, PNPLA3, MTTP, PSRC1, CCDC77, LIPC, NINL, TRAP1, CFAP20, DIAPH1, CDK6, PTTG1IP, ABCG8, CHEK2, MACROD2, PEPD, PPARG, APOH, CARS2, LCORL, L2HGDH, SLC12A8, ERLIN1, ITGA1, EML2, RREB1, NPC1, PDE3A, AHNAK, MLH1, GPAM, CENPW, CEP68, TMPRSS11E, AGBL2, DMTN, ABO, DCAF12, TBL2, ANPEP, BEND7, PXMP4, PDS5B, NUP210, FBXL17, A1CF, BPTF, USP12
Column: Table_1.xlsx-Table_S3-Unnamed_1
Caption: IVs. Detailed information on the IVs used in the MR analyses is displayed in **Table S2**  Click here for additional data file

Paper: PMC9892708
